Paper: PMC6272537
Gene lists read by software from the paper's tables and supplementary files (Rummagene). Names were converted to human gene symbols, whatever the organism studied; row order is not kept.

Column: molecules-20-00863.nxml--Compounds
Caption: 6 µM, as compared to 15 µM for BAT8 and 24 µM for BAT1 (**Table 1**)  IC50 values of examined compoundsBAT1BAT2BAT3BAT4BAT5BAT7BAT8BAT13
Genes (5): ABHD16A BAG6 EHMT2 GPANK1 PRRC2A
